Paper: PMC8029986
Source: Rummagene, which extracts columns of genes from supplementary tables. Genes are given as human symbols even where the study used another organism, and not in the table's order.

Column: DataSheet_1.docx-0-Protective_genes
Caption: and 86 risky genes among the 1267 immune-related genes were associated with OS ( **Table S1**)  Click here for additional data file
Genes (22): CCL19, CD3E, CKLF, CSF2, CXCR3, CXCR6, ESM1, FABP4, GZMB, IGF2R, IL10RA, IL17C, IL9R, LCK, NAMPT, NDRG1, PIK3R3, PROK2, RFXANK, SERPINA3, TYROBP, VEGFA

Column: DataSheet_1.docx-0-Protective_genes_1
Caption: and 86 risky genes among the 1267 immune-related genes were associated with OS ( **Table S1**)  Click here for additional data file
Genes (21): CCL17, CD3D, CHIT1, CRP, CXCL14, EREG, ESM1, GRAP2, IFNA2, IFNG, IGF2R, IL3RA, LAT, MICA, NAMPT, PIK3R2, PPARG, RABEP2, SEMA4G, TYK2, UCN3

Column: DataSheet_1.docx-0-Protective_genes_2
Caption: and 86 risky genes among the 1267 immune-related genes were associated with OS ( **Table S1**)  Click here for additional data file
Genes (21): CAMP, CCL20, CD28, CETP, EGFR, EREG, GMFG, IFI30, IFNA17, IFNA2, IL34, KLRD1, KLRK1, LMBR1L, MICA, PIK3CD, PLAU, PTPRC, SEMA3C, TSHR, TUBB3

Column: DataSheet_1.docx-0-Dangerous_genes
Caption: and 86 risky genes among the 1267 immune-related genes were associated with OS ( **Table S1**)  Click here for additional data file
Genes (21): ADIPOQ, BLNK, CD1C, CD79A, CSK, DEFA3, FAM3B, GHSR, GUCA2A, HLA-DQA1, IL18RAP, JUN, JUND, LBP, NFATC1, OSM, PSMC3, RETN, TINAGL1, TNFRSF13B, TNFRSF13C

Column: DataSheet_1.docx-0-Dangerous_genes_1
Caption: and 86 risky genes among the 1267 immune-related genes were associated with OS ( **Table S1**)  Click here for additional data file
Genes (21): APOD, CD19, CD74, CSF2RB, DCD, DUOX1, GALP, GHSR, HLA-DPB1, IL18R1, INS, ITK, JUN, NCR1, NRP1, OPRD1, PRKCB, REG3G, TGFA, TMSB15A, TNFRSF13B

Column: DataSheet_1.docx-0-Dangerous_genes_2
Caption: and 86 risky genes among the 1267 immune-related genes were associated with OS ( **Table S1**)  Click here for additional data file
Genes (21): APOBEC3H, CCR7, CD72, CSF2RA, CXCL5, DHX58, FURIN, GALP, HLA-DPA1, IL17RB, ILK, INS, ITGB2, MAP3K14, NOD1, NRP1, PRF1, REG1A, TFRC, TLR1, TMSB15A

Column: DataSheet_1.docx-0-num
Caption: and 86 risky genes among the 1267 immune-related genes were associated with OS ( **Table S1**)  Click here for additional data file
Genes (21): ANGPTL6, CCL22, CD3G, CMKLR1, CXCL1, CYSLTR1, FABP4, FGF5, HCK, IL12A, IL17C, IL1A, INSL3, LCN6, NDRG1, PIK3R5, PTGS2, SEMA4D, SHC1, VCAM1, ZC3HAV1L
